Paper: PMC3527208
Gene lists read by software from the paper's tables and supplementary files (Rummagene). Names were converted to human gene symbols, whatever the organism studied; row order is not kept.

Column: pgen.1003139.s016.docx-0-gene_name
Caption: best SNPs (Figure 2, Table S2) and the genes in haplotype blocks (Tables S6, **S7**)  Genes within blocks defined by solid spine of LD. **genes in bold span more than one haplotype block. Alternative shading is used to easily distinguish between blocks.(DOCX)  Click here for additional data file
Genes (55): AGFG2, AP1S1, BAZ1B, BCL7B, BUD23, CCL24, CCL26, CLDN15, CLIP2, CUX1, DNAJC30, EIF4H, EPHB4, EPO, FBXO24, FIS1, FKBP6, GAL3ST4, GIGYF1, GNB2, HIP1, LAMTOR4, LAT2, LRCH4, MEPCE, MLXIPL, MOGAT3, MOSPD3, MUC3A, MYL10, NAT16, NYAP1, PCOLCE, PLOD3, POP7, POR, PPP1R35, PRKRIP1, PVRIG, RFC2, RHBDD2, SAP25, SH2B2, SLC12A9, SPACDR, SRRM3, SSC4D, STYXL1, TBL2, TFR2, TRIM56, TSC22D4, VPS37D, ZCWPW1, ZNHIT1

Column: pgen.1003139.s015.docx-0-gene_name
Caption: around the best SNPs (Figure 2, Table S2) and the genes in haplotype blocks (**Tables S6**)  Genes within haplotype blocks defined by confidence interval of LD. Alternative shading is used to easily distinguish between blocks.(DOCX)  Click here for additional data file
Genes (16): AP1S1, BAZ1B, BCL7B, BUD23, CLDN15, DNAJC30, FIS1, FKBP6, MLXIPL, MOGAT3, NAT16, PLOD3, TBL2, TRIM56, VPS37D, ZNHIT1
